Source: Rummagene, which extracts columns of genes from supplementary tables. Genes are given as human symbols even where the study used another organism, and not in the table's order.

Genes (124): AACS, ABCD2, ACAA2, ACAD10, ACAD11, ACADM, ACOT1, ACOX1, ACSBG1, ACSBG2, ACSL1, ACSL5, ACSL6, ACTG2, ADCY5, ADCY8, ADCY9, ADH7, ADIG, ADIPOQ, ALDH6A1, ALOX12, ANGPTL3, AQP7, ARL4A, AVPR1A, AWAT1, BDH2, C1QTNF2, C3, CACNA1C, CALCRL, CALML3, CAV1, CBR1, CD36, CEBPA, CPT1B, CRAT, CYGB, CYP1A1, CYP27A1, CYP2E1, CYP2S1, CYP2U1, DBI, DECR1, DGAT2, EBF2, ECH1, ECHDC1, ECHDC2, ECI1, ECI2, EHHADH, ELOVL3, EPHX2, FA2H, FABP1, FABP3, FABP4, FADS2, FASN, GCDH, GSTM2, GSTZ1, GUCY1A2, HADH, HADHB, HIBCH, HMGCS2, HPGD, HPGDS, HSD17B4, ITPR1, KCNMA1, LEP, LPL, LRG1, LTC4S, ME1, MGLL, MSMO1, MYH11, MYL9, MYLK, MYLK2, NR1H3, NR4A3, PAM, PCK1, PDK2, PDP1, PEX7, PHYH, PLA2G12B, PLA2G2D, PLA2G4A, PLA2G4E, PLCB1, PLIN1, PLIN5, PNPLA3, PNPLA8, PON1, PON2, PON3, PPARG, PPARGC1A, PPP1R12B, PRDM16, PRKAA1, PRKAG2, PRKAR2B, PRKCH, PTGIR, PTGIS, PTGR3, SCP2, SLC27A1, SLC27A5, SLC2A4, UCP1, UCP3
Column: 42003_2022_3968_MOESM9_ESM.xlsx-Sheet1-Unnamed_2
Caption: differentially expressed genes between NPE and PE tumors. The volcano plot and heatmap (Fig. **6**)  Supplementary Data 6

Paper: PMC9489700
